Paper: PMC8580822
Source: Rummagene, which extracts columns of genes from supplementary tables. Genes are given as human symbols even where the study used another organism, and not in the table's order.

Column: 41594_2021_674_MOESM4_ESM.xlsx-AnnotationAndRepresentative-UniProt
Caption: maps possible to date, we made a comprehensive annotation of all available class A, B**1**  GPCR structure annotation to define activation states and representative templates. Excel file containing annotation of all 510 GPCR structures from the Protein Data Bank65. These are all class A and B1 GPCR structures released before 1 November 2020, and all class C and F GPCR structures released by July 2021 (due to the relatively few templates, the two latter classes were updated during manuscript revision). For the two GABAB1–2 heterodimer structures (PDB: 7C7Q and 7C7S), two additional artificial structures (PDB: YZ01 and YZ02, respectively) were used herein to separate the GABAB1 monomer from the GABAB12 monomer. Representative structures of each GPCR and inactive or active state were selected by applying comprehensive filter criteria spanning completeness of receptor and G protein (≥86% and ≥43% of generic residue positions, respectively), sequence identity >90% to human, resolution ≤4.0 Å, degree active (≤20% and ≥90% for inactive and active structures, respectively) and consistent ligand modality and state (inverse agonist/antagonist inactive and agonist active). A continuous annotation is provided in the GPCRdb structure browser (http://review.gpcrdb.org/structure) and the structure comparison webserver (Extended Data Fig. 1)
Genes (57): ADRB1 ADRB2 AGTR1 AGTR2 APLNR C5AR1 CALCR CASR CCR2 CCR5 CCR6 CCR7 CCR9 CNR1 CNR2 CRHR1 CRHR2 CXCR2 CXCR4 DRD2 DRD3 DRD4 EDNRB FFAR1 FPR2 FZD4 FZD5 FZD7 GHSR GLP1R GLRA2 GNRHR GPR52 GRM1 GRM2 GRM4 GRM5 GRM7 HCRTR1 HRH1 LPAR1 MC4R NPY1R OPRD1 OPRK1 OPRM1 P2RY1 P2RY12 PTAFR PTH1R S1PR1 SCTR SMO TACR1 TADA2A TADA2B VIPR1

Column: 41594_2021_674_MOESM4_ESM.xlsx-RecStatePairs-UniProt
Genes (52): ADRB1 ADRB2 AGTR1 AGTR2 APLNR C5AR1 CALCR CCR2 CCR5 CCR6 CCR7 CCR9 CNR1 CNR2 CRHR1 CRHR2 CXCR2 CXCR4 DRD2 DRD3 DRD4 EDNRB FFAR1 FPR2 FZD4 FZD5 GHSR GLP1R GLRA2 GNRHR GPR52 GRM1 GRM5 HCRTR1 HRH1 LPAR1 MC4R NPY1R OPRD1 OPRK1 OPRM1 P2RY1 P2RY12 PTAFR PTH1R S1PR1 SCTR SMO TACR1 TADA2A TADA2B VIPR1

Column: 41594_2021_674_MOESM4_ESM.xlsx-StructureInfoFromGPCRdb-UniProt
Genes (58): ADRB1 ADRB2 AGTR1 AGTR2 APLNR C5AR1 CALCR CASR CCR2 CCR5 CCR6 CCR7 CCR9 CNR1 CNR2 CRHR1 CRHR2 CXCR2 CXCR4 DRD2 DRD3 DRD4 EDNRB FFAR1 FPR2 FZD4 FZD5 FZD7 GHRHR GHSR GLP1R GLRA2 GNRHR GPR52 GRM1 GRM2 GRM4 GRM5 GRM7 HCRTR1 HRH1 LPAR1 MC4R NPY1R OPRD1 OPRK1 OPRM1 P2RY1 P2RY12 PTAFR PTH1R S1PR1 SCTR SMO TACR1 TADA2A TADA2B VIPR1
